Paper: PMC4991442
Gene lists read by software from the paper's tables and supplementary files (Rummagene). Names were converted to human gene symbols, whatever the organism studied; row order is not kept.

Column: oncotarget-07-20124.nxml--8_Proteins_common_to_all_treatments
Caption: WCB949v-depicts the inclusion of data where the protein dose through the workflow was 1, **2**  Differentially expressed proteins common and unique according to treatmentAHNAKENO1GSNLMO7AKAP12TUBA1AVIMHBA1
Genes (8): ALDH1A1, BASP1, CALU, FN1, MYL6, TAGLN, TGM2, TPM4

Column: oncotarget-07-20124.nxml--8_Proteins_unique_to_TGFβ-treated_stroma
Genes (8): ATP5F1B, DES, HSPB1, SLC25A3, SOD2, TNC, VDAC1, VDAC2

Column: oncotarget-07-20124.nxml--33_Proteins_unique_to_disease_stroma
Genes (9): CALM1, CFL1, CNP, EEF1B2, MARCKS, MYH10, NPM1, S100A6, STMN1

Column: oncotarget-07-20124.nxml--Unnamed_4
Genes (8): ANXA1, CD44, COX6C, CTTN, LASP1, LGALS1, MAP4, YWHAZ

Column: oncotarget-07-20124.nxml--Unnamed_5
Genes (8): ALDOA, FLNA, G6PD, MSN, MYH9, RPS16, SERPINH1, STOM

Column: oncotarget-07-20124.nxml--Unnamed_6
Genes (8): AHNAK, AKAP12, ENO1, GSN, HBA1, LMO7, TUBA1A, VIM
